Paper: PMC11657588
Source: Rummagene, which extracts columns of genes from supplementary tables. Genes are given as human symbols even where the study used another organism, and not in the table's order.

Column: 12964_2024_1989_MOESM1_ESM.txt--A
Genes (19): CSNK2A1 CSNK2A2 CSNK2B FDFT1 FUNDC1 MAP1LC3A MAP1LC3B MFN1 MFN2 PGAM5 PINK1 PRKN RPS27A SRC UBA52 UBB UBC ULK1 VDAC1
